Paper: PMC10928065
Gene lists read by software from the paper's tables and supplementary files (Rummagene). Names were converted to human gene symbols, whatever the organism studied; row order is not kept.

Column: 13619_2024_Article_190.nxml-Table_1-Upstream_regulator
Genes (17): AKT1, CDK1, CDK2, COP1, DYRK1A, MAPK8, MDM2, MST1, OGT, PRMT1, PRMT6, SETD7, SGK1, SIRT1, SKP2, STUB1, USP7
